Paper: PMC6485208
Gene lists read by software from the paper's tables and supplementary files (Rummagene). Names were converted to human gene symbols, whatever the organism studied; row order is not kept.

Column: peerj-07-6809-s003.xls-S1-row_names_tT
Caption: database were identified in Fig. 2. All significantly differentially expressed genes are shown in **Supplementary Table Sheet 1**  Supplemental Table  Click here for additional data file
Genes (1527): AADAC AARD ABCA12 ABCA3 ABCA4 ABCA8 ABCB4 ABCB6 ABCC3 ABI3BP ACADL ACKR1 ACKR4 ACOXL ACRV1 ACTN2 ACVRL1 ACY3 ADAM12 ADAM2 ADAM28 ADAM8 ADAMDEC1 ADAMTS14 ADAMTS16 ADAMTS20 ADAMTS8 ADAMTSL3 ADCY8 ADGRB3 ADGRE1 ADGRE3 ADGRF4 ADH1A ADH1B ADM2 ADRA1A ADRA1D ADRB1 ADRB2 ADTRP AFF3 AGBL1 AGER AGMAT AGR2 AGRP AGTR1 AGTR2 AIM2 AK4 AKAP14 AKR1B10 AKR1B15 AKR7A3 AKR7L ALAS2 ALDH3B2 ALG1L2 ALKAL2 ALOX15 ALOXE3 ALPK2 ALPP ALX3 ANGPT1 ANGPT4 ANGPTL1 ANGPTL5 ANGPTL7 ANKRD1 ANKRD18B ANKRD22 ANKRD29 ANKRD34B ANKRD66 ANKS4B ANLN ANO7 ANOS1 ANXA10 ANXA8 ANXA8L1 AOC1 AOC3 APCDD1L APOA1 APOBEC1 APOBEC3B AQP1 AQP4 ARC ARHGAP11A ARHGAP40 ARHGAP6 ARHGEF15 ARHGEF16 ARHGEF26 ARHGEF39 ARL14 ARL9 ARMH2 ARSH ART4 ARTN ASF1B ASPA ASPG ASPHD1 ASPM ASPNAT ATOH8 ATP10B ATP13A4 ATP1A2 ATP2A1 ATP6V1C2 AUNIP AURKA AURKB AVPR2 AWAT2 B3GNT3 B3GNT4 B3GNT6 B4GALNT4 BAIAP2L2 BARX1 BARX2 BCAN BCHE BCL2L10 BCL2L15 BDNF BEAN1 BECN2 BEX1 BHLHA15 BICDL1 BIK BIRC5 BLM BMAL2 BMP8A BMPER BMX BNIP5 BPIFA1 BPIFA2 BPIFB2 BPIFB4 BRDT BRIP1 BTNL8 BTNL9 BUB1 BUB1B C10orf67 C11orf86 C11orf97 C12orf42 C12orf56 C14orf132 C1QTNF6 C1QTNF7 C1orf87 C20orf144 C20orf202 C2CD4A C2CD4D C5orf34 C5orf46 C6 C6orf15 C7 C8B C8orf74 CA1 CA10 CA2 CA3 CA4 CA9 CABCOCO1 CABYR CACNA1S CACNA2D2 CALCRL CALML6 CAMK2N2 CAMP CAPN12 CAPSL CARD14 CASKIN1 CASP12 CASQ2 CATSPERD CATSPERQ CAV1 CAV2 CAV3 CAVIN2 CBARP CBLC CBX2 CBY2 CCBE1 CCDC141 CCDC150 CCDC154 CCDC169 CCDC185 CCDC198 CCDC85A CCL14 CCL23 CCL7 CCM2L CCN4 CCN5 CCNA2 CCNB1 CCNB2 CCNE1 CCNE2 CCNF CCNO CCNP CCR8 CD101 CD19 CD300LG CD36 CD52 CD5L CD79A CDC20 CDC25A CDC25C CDC45 CDC6 CDCA2 CDCA3 CDCA5 CDCA7 CDCA8 CDH17 CDH19 CDH3 CDH5 CDHR2 CDHR3 CDK1 CDK5R2 CDKN2A CDKN3 CDO1 CDT1 CDX2 CEACAM1 CEACAM5 CEACAM7 CELF5 CENPA CENPE CENPF CENPI CENPK CENPM CENPU CEP55 CES1 CFAP107 CFAP141 CFAP161 CFAP20DC CFAP77 CFB CFD CFTR CGNL1 CGREF1 CHAF1B CHEK1 CHRDL1 CHRM1 CHRM2 CHRNA2 CHRNA5 CHRNB4 CHST9 CHTF18 CILP CILP2 CIMAP1C CIMIP1 CKAP2L CKM CKMT1A CKMT1B CLDN10 CLDN14 CLDN18 CLDN5 CLDN6 CLEC12A CLEC1A CLEC1B CLEC3B CLEC4M CLIC3 CLIC5 CLPSL1 CLPSL2 CLSPN CLXN CMTM5 CNFN CNGA3 CNGB1 CNKSR2 CNTFR CNTN6 COCH COL10A1 COL11A1 COL1A1 COL22A1 COL24A1 COL5A1 COL5A2 COL6A5 COL6A6 COLEC10 COLGALT2 COMP CORO2B COX4I2 COX6B2 CP CPA3 CPAMD8 CPB2 CPED1 CPNE4 CPNE7 CPS1 CPT1B CPXM1 CR2 CRABP1 CRABP2 CRLF1 CRTAC1 CRYGN CSAG1 CSAG3 CSF3 CST1 CST2 CST4 CST5 CT83 CTHRC1 CTNND2 CWH43 CXCL13 CXCL14 CXCR1 CXCR2 CYP17A1 CYP1A2 CYP24A1 CYP27B1 CYP27C1 CYP2F1 CYP3A7 CYP4B1 CYS1 DACH1 DBNDD1 DCAF12L2 DCC DCDC2 DCST1 DCST2 DCSTAMP DDIT4L DDN DDX53 DEFB126 DEPDC1 DEPDC1B DERL3 DES DIO2 DIRAS1 DKK2 DLC1 DLGAP5 DLL3 DLX5 DLX6 DMBT1 DMBX1 DMRTA2 DMRTC2 DNA2 DNAAF6 DNAH14 DNAH9 DNAI2 DNAJC12 DNAJC22 DNASE1L3 DNASE2B DNMT3B DOK5 DPEP1 DPEP2 DPP6 DQX1 DRC5 DRP2 DSP DTL DUOX1 DUOXA1 DUSP9 E2F2 E2F7 E2F8 ECE2 ECEL1 ECRG4 ECSCR ECT2 EDN2 EDN3 EDNRB EEF1A2 EFCC1 EFNA2 EFNA3 EFNA4 EGLN3 EIF4E1B ELAPOR2 ELAVL2 EMCN EME1 EMP2 EN2 ENTPD8 ENTREP1 ENTREP2 EPAS1 EPHA10 EPHB2 EPHX3 EPHX4 EPN3 EPS8L3 EPYC ERBB4 ERCC6L ERFE ERICH3 ERO1A ERVFRD-1 ERVV-2 ESCO2 ESPL1 ESPN ETNPPL ETV4 EXO1 EYA4 EZH2 F11 F12 F2 FA2H FABP4 FADS6 FAM107A FAM111B FAM131C FAM133A FAM162B FAM167A FAM177B FAM178B FAM181A FAM216B FANCA FANCI FAP FAT3 FBN3 FBXO32 FBXO43 FCGR3B FCN3 FCRL2 FCRL5 FCRLA FDCSP FERMT1 FEZF1 FFAR4 FGB FGF10 FGF11 FGF19 FGF2 FGFBP2 FGFR4 FGL1 FHL1 FHL2 FHL5 FIBIN FIRRM FKBP11 FLRT3 FMO2 FNDC1 FOLR3 FOSB FOXA3 FOXB1 FOXD3 FOXE1 FOXF1 FOXG1 FOXH1 FOXI3 FOXM1 FOXP3 FPR2 FREM3 FRMD3 FRMD5 FSD1 FSTL5 FTCD FUT2 FUT3 FUT6 FUT9 FXYD1 GABRA3 GABRG2 GAD1 GAL GALNT13 GALNT14 GAREM2 GCKR GCNT3 GDF10 GDNF GFAP GFRA1 GFY GGTLC1 GHR GIMAP8 GINS1 GINS2 GINS4 GIPC2 GJB2 GJB3 GJB6 GKN2 GLB1L3 GLDN GLRA3 GNB3 GNG4 GNGT1 GOLGA7B GOLM1 GP9 GPA33 GPC2 GPC3 GPC5 GPD1 GPIHBP1 GPM6A GPR17 GPR19 GPR37 GPR87 GPRIN1 GPT2 GPX2 GPX3 GREB1 GREB1L GREM1 GRHL3 GRIA1 GRIK2 GRIK4 GRIN1 GRK5 GSDMC GSTA3 GSTM5 GTSE1 GUCA1A GUCY1A2 GYG2 GYPE H1-3 H1-4 H2AC11 H2AC13 H2AC17 H2AC7 H2AC8 H2BC17 H2BC18 H2BC5 H2BC9 H3C10 H3C4 H3C8 H4C14 H4C5 HASPIN HAVCR1 HBA1 HBA2 HBB HBEGF HCAR1 HECW1 HELLS HES6 HGD HGFAC HHIP HHIPL2 HIGD1B HJURP HLF HMGA1 HMGA2 HMGB3 HMGCLL1 HMGCS2 HMMR HNF1A HNF4G HOATZ HORMAD1 HOXA10 HOXA13 HOXB13 HOXB9 HOXC10 HOXC11 HOXC12 HOXC13 HOXC6 HOXC8 HOXC9 HOXD11 HOXD4 HPCA HPDL HPSE2 HROB HS6ST2 HSD17B13 HSD17B6 HSF2BP HSPA12B HSPB3 HSPB6 HTR3A HTR3C HYAL1 IBSP IGF2BP1 IGF2BP3 IGFBP3 IGFL2 IGLL5 IGLON5 IGSF1 IGSF10 IGSF9 IHH IL11 IL17C IL17REL IL1A IL1RAPL2 IL20RB IL22RA2 IL23A IL31RA IL33 IL33R IL36G IL36R IL36RN IL37 IL4I1 IL5RA IL6 INA INAVA INHA INMT INSC INSL3 INSL4 IQANK1 IQCN IQGAP3 IQSEC3 IRX1 IRX2 ISL1 ITGA11 ITGA8 ITIH5 ITLN1 ITLN2 ITPKA ITPRID1 IVL JAM2 JPH4 KANK3 KANK4 KAT2A KCNA4 KCNA5 KCNC2 KCNJ10 KCNJ15 KCNJ5 KCNK12 KCNK3 KCNN4 KCNQ2 KCNQ3 KCNT2 KCNU1 KCNV1 KDELR3 KHDRBS2 KIAA0408 KIF11 KIF14 KIF15 KIF18B KIF1A KIF20A KIF23 KIF26B KIF2C KIF4A KIF5A KIFC1 KIRREL2 KISS1R KL KLB KLF4 KLHDC8A KLK10 KLK11 KLK6 KLK8 KNL1 KNTC1 KPNA2 KPNA7 KREMEN2 KRT14 KRT16 KRT3 KRT4 KRT6A KRT79 KRT80 KRT81 KRT83 KRTAP5-1 L1TD1 LAD1 LAMP3 LARGE2 LBX2 LCN12 LCN2 LCT LDB2 LEFTY2 LEMD1 LGI2 LGI3 LGR4 LGSN LHFPL3 LHFPL5 LHX1 LHX2 LHX5 LIMS2 LIN28B LIN7A LINGO1 LIPM LIPN LMNB1 LMTK1 LOXHD1 LPL LRRC15 LRRC18 LRRC2 LRRC36 LRRC71 LRRK2 LRRN3 LRRTM4 LY6D LY6K LYPD1 LYPD3 LYPD8 LYVE1 MAD2L1 MAGEA1 MAGEA12 MAGEA3 MAGEA4 MAGEA6 MAGEB2 MAGEC2 MAMDC2 MAP3K15 MAP7D2 MAPK4 MARCKSL1 MARCO MASP1 MAST1 MB MCEMP1 MCHR1 MCIDAS MCM10 MCM2 MCM4 MDK MELK MELTF MESP1 MESP2 MEX3A MFAP3L MFAP4 MGAT3 MINAR1 MIOX MIXL1 MKI67 MME MMP1 MMP10 MMP11 MMP12 MMP13 MMP17 MMP28 MMP3 MMP9 MMRN1 MND1 MNX1 MORN5 MRC1 MROH6 MROH9 MS4A15 MS4A2 MS4A7 MS4A8 MSH5 MSR1 MT1M MTNR1A MUC13 MUC16 MUC20 MUC21 MUC3A MUC4 MUC5AC MUC5B MUSK MYBL2 MYBPH MYCN MYEOV MYH2 MYO19 MYO3B MYO7A MYO7B MYOC MYOCD MYOZ1 MYRF MYZAP MZB1 NALF2 NCAPG NCAPH NCCRP1 NCKAP5 NDC80 NDNF NECAB1 NECTIN4 NEIL3 NEK2 NETO1 NGEF NIM1K NKAIN1 NKAIN3 NKAIN4 NKX1-2 NKX3-2 NME1 NMU NMUR1 NOS1 NOVA2 NOX5 NPBWR1 NPC1L1 NPNT NPR1 NPSR1 NPW NQO1 NR0B1 NR2E1 NRG1 NRG3 NRK NRXN1 NTNG1 NTRK2 NTRK3 NUF2 NUSAP1 NXF3 NXPH1 NXPH3 NXPH4 OCIAD2 ODAM OGDHL OGN OIP5 OLR1 ONECUT1 ONECUT2 OR2B6 OR2W3 OR4F17 OR51E1 ORC1 ORC6 OSCAR OTC OTX1 OVCH1 OVCH2 OVOL1 P2RX2 P2RY6 P3H2 P3H4 P4HA3 PABPC1L PACRG PACSIN1 PADI1 PADI3 PADI4 PAEP PAFAH1B3 PAGE1 PAH PAICS PALM2AKAP2 PANX2 PARPBP PAX5 PAX7 PAX9 PBK PC PCARE PCDH10 PCDH15 PCDH9 PCLAF PCOLCE2 PCP4 PCSK1 PCSK2 PCSK9 PCYT1B PDIA2 PDIA4 PDK4 PDX1 PDZD2 PDZRN4 PEBP4 PERM1 PF4 PFKP PGC PGLYRP3 PGLYRP4 PGM2L1 PGM5 PHACTR1 PHLDA2 PI16 PIF1 PIMREG PIP5K1B PITX1 PITX2 PKD1L2 PKHD1L1 PKMYT1 PKNOX2 PLA2G1B PLA2G2C PLA2G2F PLA2G3 PLA2G4F PLAAT1 PLAC1 PLAC9 PLAU PLCXD3 PLEK2 PLEKHN1 PLK1 PLK4 PLPP2 PLPP4 PLXNB3 PNCK PNLIPRP3 PNPLA5 PODNL1 PODXL2 POLE2 POLQ POSTN POU3F2 POU4F1 POU6F2 PPAT PPBP PPFIA4 PPP1R14B PPP1R14D PPP2R2C PPP4R4 PRAC2 PRAME PRB3 PRC1 PRG4 PRIMA1 PRKG2 PROC PROM2 PRR11 PRR19 PRR32 PRR36 PRSS1 PRSS2 PRSS3 PRSS35 PRSS50 PRX PSAPL1 PSAT1 PSG3 PTCRA PTGES PTGFR PTHLH PTPN21 PTPN5 PTPRB PTPRH PTPRN PTPRQ PTTG1 PYCR1 RAB26 RAB3B RAC3 RAD51 RAD51AP1 RAD54L RADIL RAMP1 RAMP2 RAMP3 RANBP3L RASAL1 RASGRF1 RASIP1 RBBP8NL RBP2 RBP4 RCC1 RCOR2 RDM1 RECQL4 REEP1 REEP6 REG1A RETN RETNLB RFX8 RGCC RGS17 RGS20 RGS22 RGS9 RHBDL1 RHBDL2 RHBG RHOV RHPN1 RIMS4 RMI2 RNF182 RNF183 RNF186 RNF225 RNFT2 ROBO2 ROBO4 RPL39L RRM2 RS1 RSPO1 RSPO2 RSPO4 RTBDN RTKN2 RTN4RL2 RUFY4 RUMY2 RUMY3 RUMY4 RXFP1 RXFP2 RXRG S100A12 S100A2 S100A3 S100P S1PR1 SACK1A SACK1B SACK1D SALL1 SALL4 SAMD10 SAPCD2 SBK1 SBSN SBSPON SCARA5 SCG5 SCGB1A1 SCGB3A1 SCGB3A2 SCN1A SCN2B SCN4B SCN7A SCN8A SCUBE1 SEC14L3 SEC14L6 SELP SEMA3G SEMA5A SEMA6A SEMA6D SERINC2 SERPINA4 SERPINB4 SERPINB5 SERTM1 SFRP5 SFTPA1 SFTPA2 SFTPB SFTPC SFTPD SGCA SGCG SGK2 SGO1 SH2D4B SH3GL2 SH3GL3 SHCBP1 SHOX2 SIGLEC11 SIRPB1 SIX1 SIX2 SIX4 SKA1 SKA3 SLAMF9 SLC13A1 SLC14A1 SLC15A1 SLC16A14 SLC16A9 SLC17A9 SLC18A3 SLC19A3 SLC1A1 SLC24A2 SLC24A4 SLC25A10 SLC25A48 SLC27A6 SLC29A4 SLC2A1 SLC2A5 SLC35F2 SLC39A8 SLC44A5 SLC46A2 SLC4A1 SLC50A1 SLC51B SLC5A7 SLC5A9 SLC6A11 SLC6A13 SLC6A17 SLC6A4 SLC6A5 SLC7A10 SLC7A11 SLC7A5 SLCO1A2 SLCO1B1 SLCO1B3 SLCO5A1 SLCO6A1 SLIT2 SLIT3 SLITRK2 SMAD6 SMC1B SMCO2 SMIM22 SMIM24 SMKR1 SMPDL3B SMPX SNORC SOHLH2 SOSTDC1 SOX1 SOX11 SOX14 SOX17 SOX7 SP8 SPAAR SPAG4 SPAG5 SPC24 SPC25 SPDEF SPINK1 SPINK2 SPINK4 SPMIP6 SPN SPOCK1 SPOCK2 SPP1 SPP2 SPRED3 SPRR1A SPRR1B SPRR2D SPRR3 SPTBN2 SPTSSB SRCIN1 SRMS SRPK3 SRPX2 SRRM3 SST SSTR1 ST6GALNAC5 ST8SIA6 STAC STEAP1 STIL STOML3 STPG3 STRA6 STRIP2 STX11 STX1A STXBP6 STYK1 SULF1 SULT1C4 SULT4A1 SUSD2 SVEP1 SYCE3 SYN2 SYNDIG1L SYNGR3 SYNGR4 SYNPO2L SYT12 SYT13 SYT15 SYT16 SYT2 SYT7 TAF7L TAL1 TAMALIN TBX15 TBX4 TBXT TCEAL2 TCF21 TCN1 TDRD5 TEDC2 TEK TEKT1 TEKT5 TENT5B TERT TESC TESMIN TEX11 TEX55 TFAP2A TFF1 TFF2 TFR2 TGFBR3 TGFBR3L TGM1 TGM5 THBD THBS2 THY1 TICRR TINAG TINCR TK1 TLCD3B TLL2 TM4SF5 TMC2 TMEM100 TMEM132A TMEM132C TMEM139 TMEM145 TMEM156 TMEM171 TMEM184A TMEM190 TMEM212 TMEM232 TMEM278 TMEM59L TMEM63C TMEM82 TMPRSS11E TMPRSS4 TMT1B TNFRSF17 TNFRSF18 TNFRSF21 TNFRSF25 TNFSF11 TNNC1 TNNT1 TNR TNS4 TNXB TONSL TOP2A TOX3 TPBG TPPP3 TPSB2 TPX2 TRAIP TRHDE TRIM15 TRIM31 TRIM46 TRIM54 TRIM58 TRIM71 TRIP13 TROAP TRPM8 TSACC TSHR TSPAN7 TTC29 TTK TTPA TTYH1 TUBA3C TUBA4B TUBB1 TUBB2B TUBB3 TWIST1 TYMS UBE2C UBE2T UCHL1 UCN2 UGT2B11 UGT2B15 UHRF1 UMODL1 UNC45B UNC5CL UNC93A UPK3A UPK3B USH1G VEGFD VEPH1 VGF VIL1 VIPR1 VPREB3 VSIG1 VSIG2 VSIG4 VSX1 VTCN1 VWA3A VWC2 VWF WDR38 WDR62 WDR86 WDR97 WFDC12 WFDC3 WFIKKN2 WIF1 WNK2 WNT3A WNT7A WWC2 XAGE1B XAGE2 XDH XKR9 XKRX XRCC2 YBX2 ZBED2 ZBTB16 ZIC1 ZIC2 ZIC3 ZIC4 ZIC5 ZNF385B ZNF536 ZNF695 ZP3 ZPLD1 ZWINT ZYG11A
